Paper: PMC10039511
Source: Rummagene, which extracts columns of genes from supplementary tables. Genes are given as human symbols even where the study used another organism, and not in the table's order.

Column: 12864_2023_9238_MOESM1_ESM.xlsx-FOXO1_group-Unnamed_1
Caption: Additional file 1
Genes (168): A1BG, A2M, ABCF1, ACTN4, AHNAK, AHSG, AKAP12, AMY1A, ANXA1, APOA1, APOA2, APOB, APOE, ARGLU1, ARNT, ARPC3, ARPC4-TTLL3, ATAD3C, ATP5F1A, ATP5F1B, AZGP1, BAG2, C3, CA6, CALM2, CALML5, CAPS, CAPZA1, CAPZB, CAV1, CCT8, CFB, CFH, CFL1, CGAS, CLINT1, CST1, CST2, CTTN, DBN1, DBNL, DDX21, DDX46, DDX5, DHX9, DIAPH2, DSP, EBNA1BP2, EEF1B2, EEF1D, EIF2S1, ENO1, FABP5, FAXDC2, FGA, FGB, FUS, GAS2L1, GNAO1, GPR179, GRK3, GSPT1, H1-0, H1-5, H4C1, HBA1, HBB, HNRNPA1, HNRNPA2B1, HNRNPA3, HNRNPD, HNRNPF, HNRNPH1, HNRNPH3, HNRNPK, HP, HPR, HSPA5, HSPA8, HSPA9, IGBP1, IPO7, ITIH2, JCHAIN, KHSRP, KPNA2, LASP1, LCN1, LGALS7, LMNA, LYAR, LYZ, MAPT, MYH10, MYL1, MYL6B, NACA, NHP2, NUFIP2, ORM2, PABPC1, PAK2, PFDN2, PLIN3, POLR1G, PRDX1, PRDX4, PRDX6, PRSS3, RACK1, RAN, RB1CC1, RBBP6, RBM14, RHOC, RPL18, RPL23A, RPL32, RPL4, RPL6, RPS12, RPS15A, RPS23, RPS4Y1, RPS7, RRP1B, S100A7, S100A9, SAA1, SAFB, SERPINA1, SERPINB3, SF3B3, SFXN3, SLC19A3, SLC25A5, SLC4A7, SMR3B, SNRPG, SPTBN1, SRP72, SRSF11, SSR4, STIP1, STMN1, SUMO4, SYNM, SYNPO2, TAGLN2, TCOF1, TF, TLN1, TMEM263, TMEM269, TPI1, TPM1, TPM3, TRIM71, TTN, TTR, TUBB2A, TXN, UBAP2L, VBP1, YAP1, YWHAE, ZBTB40, ZG16B

Column: 12864_2023_9238_MOESM1_ESM.xlsx-LPS_group-Unnamed_1
Caption: Additional file 1
Genes (219): A2M, ABCF1, ACTN4, AHNAK, AHSG, AKAP12, ALDOA, AMY1A, ANXA1, APOA1, APOA2, APOB, APOE, ARF4, ARFGAP1, ARGLU1, ARNT, ARPC3, ATAD3C, ATP5F1A, ATP5F1B, AZGP1, BAG2, BAG3, BRD7, C11orf58, C3, C4B, CA6, CALML5, CAPS, CAPZA1, CAPZB, CAV1, CCT8, CD2AP, CFAP157, CFH, CFL1, CGAS, CLINT1, CORO1C, CST1, CST2, CTTN, DBN1, DBNL, DDX21, DDX46, DDX5, DHX9, DIAPH2, DSP, EBNA1BP2, EEF1B2, EEF1D, EIF2S1, EIF3F, EIF4A1, EIF4H, ENO1, ENO3, FABP5, FAXDC2, FGA, FGB, FGG, FOXO1, FUS, GFAP, GIGYF2, GLTP, GNAO1, GOLGA3, GPR179, GSPT1, H1-0, H1-5, H4C1, HBA1, HBB, HNRNPA1, HNRNPA2B1, HNRNPAB, HNRNPD, HNRNPF, HNRNPH1, HNRNPH3, HNRNPK, HP, HP1BP3, HSPA5, HSPA8, HSPA9, IGBP1, IPO7, JCHAIN, JUP, KHSRP, KPNA2, LASP1, LCN1, LCOR, LGALS7, LMNA, LRRFIP1, LUZP1, LYAR, MAPT, MYH10, MYL1, MYL6B, NAA10, NACA, NEFL, NHP2, NONO, NUDC, NUFIP2, NUMA1, ODF2, ORM2, PABPC1, PAK2, PCBP2, PDAP1, PDE8B, PFDN2, PFDN5, PIGR, PLIN3, POLR1G, POLR2H, PPIB, PPIG, PRDX1, PRDX4, PRDX6, PRSS3, RAB6B, RACK1, RAN, RB1CC1, RBBP6, RBM14, RHOC, RPL17, RPL23A, RPL29, RPL31, RPL36A, RPL4, RPL6, RPS12, RPS15A, RPS23, RPS4Y1, RPS7, RRP1B, S100A14, S100A7, S100A9, SAFB, SCAF1, SERBP1, SERPINA1, SERPINB3, SF3B1, SF3B3, SFXN3, SHROOM3, SLAIN2, SLC25A5, SLC4A7, SMR3B, SNRPG, SQSTM1, SRP72, SRSF11, SSR4, STMN1, SUMO4, SYNM, SYNPO2, TAF15, TAGLN2, TASOR2, TCOF1, TF, TFEB, TLN1, TMEM263, TMEM269, TMOD3, TOP1, TPI1, TPM1, TPM3, TPM4, TRA2B, TTN, TTR, TUBA1C, TUBB2A, TUBB4A, TXN, UBAP2L, USO1, VBP1, VDAC2, WASHC2A, XIRP2, XRCC5, YAP1, YTHDF3, YWHAE, ZBTB40, ZG16B, ZYX
